Gene lists read by software from the paper's tables and supplementary files (Rummagene). Names were converted to human gene symbols, whatever the organism studied; row order is not kept.

Genes (54): ACTA2, ACTC1, ALPK3, APOB, BAG3, CALM1, CALM2, CALM3, CASQ2, COL3A1, DES, DSC2, DSG2, DSP, FBN1, FLNC, GAA, GLA, HFE, JUP, KCNH2, KCNQ1, LDLR, LDLRAP1, LMNA, MYBPC3, MYH11, MYH7, MYL2, MYL3, MYL4, MYLK, PCSK9, PKP2, PLN, PRKAG2, PRKG1, RBM20, RYR2, SCN5A, SMAD3, TECRL, TGFB2, TGFB3, TGFBR1, TGFBR2, TMEM43, TNNC1, TNNI3, TNNT2, TPM1, TRDN, TTN, TTR
Column: v1.xml-Table_1-Commonly_tested_genes

Paper: PMC12093157
